Paper: PMC11452623
Gene lists read by software from the paper's tables and supplementary files (Rummagene). Names were converted to human gene symbols, whatever the organism studied; row order is not kept.

Column: 41467_2024_52809_MOESM7_ESM.xlsx-Table_S4-DEG_down_allCMs_KOvsWT
Genes (438): ABCC5, ABCC9, ABTB2, ACSS1, ACTA1, ACTA2, ACTN2, ACTN4, ADAM19, ADAMTS19, ADAMTSL5, ADD3, ADGRL2, ADIPOR2, AFF2, AGBL4, AKT3, ANGPT1, ANK3, ANO4, APLP2, APPL2, ARHGAP21, ARHGAP24, ARHGAP29, ARHGAP6, ARHGEF12, ARHGEF28, ARHGEF3, ARID5B, ASAP2, ASB2, ASPH, ASTN2, ATP1A1, ATP1A2, ATP1B1, ATP2A2, ATP5IF1, ATRNL1, ATRX, ATXN1, AUTS2, AZIN1, B3GALT1, BACH2, BCL2, BCL2L11, BICD1, CACNA1G, CADM1, CALD1, CAMTA1, CAPZA1, CAST, CCDC141, CDC37L1, CDC42EP3, CDH20, CDK14, CELF1, CEP85, CERS6, CLASP1, CLIC5, CLIP1, COBL, COBLL1, COL4A2, COL4A5, COLEC12, COLQ, COQ10B, CORIN, COX6A1, CPE, CPEB2, CREB5, CRYAB, CS, CSRNP3, CTNNA1, CTNNA3, CUEDC1, DACH1, DDC, DGKH, DMD, DPYD, DTNA, E2F3, EFR3B, EHBP1, EIF3H, ELF4, ELN, EMILIN2, ENAH, ENOX2, EPHA4, ERBB4, ERC1, ESRRB, ESRRG, EXT1, F11R, FAM13A, FAT1, FAT3, FBN2, FBXO32, FBXW7, FGF14, FHL1, FHL2, FILIP1, FMN1, FNDC3B, FOSL2, FOXP1, FREM2, FRMD4B, FRY, FSTL4, FYN, GABRG3, GALNT18, GASK1B, GATA6, GBE1, GEM, GK, GLS, GNG2, GRAMD1B, GRB14, GRIP2, GYG1, HADHB, HCN1, HDAC4, HECW2, HEG1, HERC3, HERC4, HMCN1, HMGCS2, HOPX, HSD17B7, IFRD1, IGF1R, IGF2BP2, IL15, IMMP2L, INPP5A, INTU, IRF2BP2, IRS2, ITGA1, ITGAV, ITGB6, ITPR2, JPH1, KANK1, KCND2, KCND3, KCNE1, KCNH7, KCNJ3, KCNN2, KCNQ5, KIF26B, KLF12, KLF7, KPNA1, KPNA4, KREMEN1, LAMA2, LAMA3, LAMA4, LBH, LIMD1, LIMS1, LMOD2, LMOD3, LNPEP, LNX1, LPAR3, LPL, LRBA, LRRC1, LRRC10, LRRFIP1, LRTM1, MACROD2, MAGI1, MAGI2, MAGI3, MAML2, MAML3, MAMLD1, MAP3K20, MAP3K7, MAP4, MAPK10, MAPK14, MAST4, MBNL2, MCC, MEF2C, MEIS1, MEIS2, MGAT5, MGP, MICAL2, MID1, MITF, MLLT3, MLXIPL, MOB1B, MPC1, MPC2, MPPED2, MSRA, MSRB3, MT-CO1, MT-CO2, MT-CO3, MT-ND1, MT-ND2, MT-ND3, MT-ND4, MT-ND5, MTUS2, MYBPC3, MYH10, MYH7B, MYL7, MYLK3, MYO1D, MYOCD, MYOM1, MYPN, NABP1, NAV1, NAV2, NCALD, NCAM1, NCKAP5, NEXN, NF1, NHS, NKAIN2, NPPA, NR4A1, NR4A3, NTN1, NUDT4, OGT, OLFML2B, OXR1, PAFAH1B1, PALMD, PARD3B, PARP9, PBX3, PCCA, PCDH11X, PCDH7, PCGF5, PCSK5, PDE1C, PDE3A, PDE3B, PDE4D, PDE4DIP, PDE7B, PDK4, PDSS1, PDZD2, PDZRN3, PDZRN4, PHACTR1, PHLDB2, PIK3R1, PIP4K2A, PKIA, PLA2G4E, PLA2R1, PLCB1, PLCL1, PLEKHA6, PLEKHH1, PLN, PLPP3, PLXNA2, PLXNA4, PPARA, PPARGC1A, PPARGC1B, PPM1E, PPP1CB, PPP1R12B, PPP1R14C, PRKAG2, PRKCA, PRKCE, PRKG1, PRUNE2, PTK2B, PTP4A2, PTPN13, PTPN9, PTPRM, PXDN, PYGB, RABGAP1L, RAI2, RAPH1, RASAL2, RASGEF1B, RASSF3, RBFOX1, RBM24, RBMS3, RCSD1, RETREG1, RHOA, RHOBTB1, RIMS1, RNF103, RNF115, RNF150, RNF207, ROCK2, ROR1, RPS12, RPSA, RRAS2, RSU1, RTN4, RXFP1, RYR2, SACS, SBF2, SBK1, SCARB2, SCHIP1, SCN5A, SEPTIN6, SERTAD2, SESN1, SETD5, SGCG, SGMS1, SH3BGR, SH3BP4, SIK1, SLC12A7, SLC24A2, SLC27A1, SLC38A2, SLC38A4, SLC38A9, SLC6A6, SMPX, SMTN, SNAP91, SND1, SNTB1, SORBS1, SORBS2, SPHKAP, SPRED2, SPSB4, SPTBN1, SRGAP1, SRGAP2, SRL, ST6GAL1, STAT3, STK39, STOX2, STRN, SYNPO2, TBC1D4, TENM3, TENM4, TFRC, TGFBR3, THSD4, TLR4, TMEM100, TMEM117, TMEM135, TMEM196, TMEM38A, TMEM51, TMEM65, TMSB4X, TMTC1, TMTC2, TNIK, TNNT2, TOB2, TOX, TOX3, TPM2, TPT1, TRABD2B, TRAK2, TRIM55, TRPM7, TRPS1, TSC22D2, TSPAN18, TSPAN9, TTC39B, TULP4, UBE2B, UBE2E2, UCK2, UNC13C, USH1C, USP28, USP46, USP47, UST, WNT5B, WWC2, XIRP2, XPR1, ZBTB38, ZDHHC14, ZEB1, ZFPM2, ZFR, ZSWIM6

Column: 41467_2024_52809_MOESM9_ESM.xlsx-Sheet1-gene
Genes (55): ACSS1, ACTN2, APPL2, ASB2, ATP1A1, ATP2A2, ATRNL1, BCL2L11, COQ10B, CORIN, EMILIN2, ERC1, ESRRB, FHL2, FOSL2, GATA6, HDAC4, HEG1, HERC4, IRF2BP2, IRS2, LPAR3, LRRC10, LRTM1, MAGI3, MPPED2, MTUS2, MYOCD, MYPN, NAV2, NCALD, NR4A1, NR4A3, NTN1, NUDT4, OLFML2B, PALMD, PDE4DIP, PDZD2, PLEKHH1, PPARGC1A, PYGB, RBM24, RHOBTB1, RYR2, SCN5A, SGCG, SH3BGR, SIK1, SLC38A2, SORBS1, SRGAP1, STK39, TMEM100, TRIM55

Column: 41467_2024_52809_MOESM10_ESM.xlsx-Part_I_Enriched_Motifs-Unnamed_7
Genes (559): ALX3, ARGFX, ARNT2, ASCL1, ATF2, ATF3, ATF4, ATF6, ATF7, ATOH7, BACH1, BACH2, BARHL1, BARHL2, BARX1, BARX2, BATF, BATF3, BCL6, BCL6B, BHLHE22, BHLHE23, BHLHE40, BHLHE41, BSX, CDX1, CDX2, CDX4, CEBPA, CEBPB, CEBPD, CEBPE, CEBPG, CENPB, CLOCK, CREB1, CREB3, CREB3L1, CREB3L4, CREM, CTCF, CTCFL, CUX1, CUX2, DBP, DLX5, DLX6, DMRT3, DMRTA2, DMRTC2, DPRX, DRGX, DUX4, DUXA, E2F1, E2F2, E2F3, E2F4, E2F6, E2F7, E2F8, EBF1, EBF3, EGR1, EGR2, EGR3, EGR4, EHF, ELF1, ELF2, ELF3, ELF4, ELF5, ELK1, ELK3, ELK4, EMX1, EMX2, EN1, EN2, EOMES, ERF, ERG, ESR1, ESR2, ESRRA, ESRRB, ESX1, ETS1, ETS2, ETV1, ETV2, ETV3, ETV4, ETV5, ETV6, EVX1, EVX2, FERD3L, FEV, FIGLA, FLI1, FOS, FOSL1, FOSL2, FOXA1, FOXA2, FOXA3, FOXB1, FOXC1, FOXC2, FOXD1, FOXD2, FOXE1, FOXF2, FOXG1, FOXH1, FOXI1, FOXK1, FOXK2, FOXL1, FOXN3, FOXO3, FOXO4, FOXO6, FOXP1, FOXP2, FOXP3, GABPA, GATA1, GATA2, GATA3, GATA4, GATA5, GATA6, GBX1, GBX2, GCM1, GCM2, GFI1, GLI2, GLI3, GLIS1, GLIS2, GLIS3, GMEB2, GRHL1, GRHL2, GSC, GSC2, GSX1, GSX2, HAND2, HES1, HES2, HES5, HES6, HES7, HESX1, HEY1, HEY2, HIC2, HIF1A, HINFP, HLF, HLTF, HMBOX1, HNF1A, HNF1B, HNF4A, HNF4G, HOXA1, HOXA10, HOXA13, HOXA2, HOXA4, HOXA5, HOXA6, HOXA7, HOXA9, HOXB13, HOXB2, HOXB3, HOXB4, HOXB5, HOXB6, HOXB7, HOXB8, HOXB9, HOXC10, HOXC11, HOXC12, HOXC13, HOXC4, HOXC8, HOXC9, HOXD10, HOXD11, HOXD12, HOXD13, HOXD3, HOXD4, HOXD8, HOXD9, HSF1, HSF2, HSF4, IKZF1, INSM1, IRF1, IRF2, IRF3, IRF4, IRF5, IRF6, IRF7, IRF8, IRF9, ISL2, ISX, JDP2, JUN, JUNB, JUND, KLF10, KLF11, KLF13, KLF14, KLF15, KLF16, KLF17, KLF2, KLF3, KLF4, KLF5, KLF6, KLF9, LBX1, LBX2, LEF1, LHX1, LHX2, LHX5, LHX6, LHX9, LIN54, LMX1A, LMX1B, MAF, MAFA, MAFF, MAFG, MAFK, MAX, MAZ, MEF2A, MEF2B, MEF2C, MEF2D, MEIS1, MEIS2, MEIS3, MEOX1, MEOX2, MGA, MITF, MIXL1, MLX, MLXIPL, MNT, MNX1, MSANTD3, MSC, MSGN1, MSX1, MSX2, MTF1, MXI1, MYB, MYBL1, MYBL2, MYC, MYCN, MYF5, MYF6, MYOD1, MYOG, MZF1, NEUROD1, NEUROD2, NEUROG1, NEUROG2, NFAT5, NFATC1, NFATC2, NFATC3, NFATC4, NFE2, NFE2L1, NFIA, NFIB, NFIC, NFIL3, NFIX, NFKB1, NFKB2, NFYA, NFYB, NFYC, NHLH1, NHLH2, NKX2-2, NKX2-3, NKX2-5, NKX2-8, NKX6-1, NKX6-2, NKX6-3, NOTO, NR1D1, NR1D2, NR1H4, NR1I2, NR1I3, NR2C1, NR2C2, NR2F1, NR2F2, NR3C1, NR3C2, NR4A1, NR4A2, NR5A1, NR6A1, NRF1, NRL, OLIG1, OLIG2, OLIG3, ONECUT1, ONECUT2, ONECUT3, OSR1, OSR2, OTX1, OTX2, OVOL1, OVOL2, PAX1, PAX3, PAX4, PAX5, PAX6, PAX7, PAX9, PBX1, PBX2, PBX3, PDX1, PHOX2A, PHOX2B, PITX1, PITX2, PITX3, PKNOX1, PKNOX2, PLAG1, PLAGL2, POU1F1, POU2F1, POU2F2, POU2F3, POU3F1, POU3F2, POU3F3, POU3F4, POU4F1, POU4F2, POU4F3, POU5F1, POU5F1B, POU6F1, POU6F2, PPARD, PPARG, PRDM1, PRDM4, PROP1, PROX1, PRRX1, PRRX2, RARA, RAX, RAX2, RBPJ, REL, RELA, RELB, REST, RFX1, RFX2, RFX3, RFX4, RFX5, RFX7, RHOXF1, RORA, RORB, RORC, RREB1, RUNX1, RUNX2, RUNX3, RXRB, RXRG, SCRT1, SCRT2, SHOX, SIX1, SIX2, SMAD3, SMAD5, SNAI1, SNAI2, SNAI3, SOHLH2, SOX10, SOX12, SOX13, SOX14, SOX15, SOX18, SOX2, SOX21, SOX4, SOX8, SOX9, SP1, SP2, SP3, SP4, SP8, SP9, SPDEF, SPI1, SPIB, SPIC, SREBF1, SREBF2, SRF, SRY, STAT1, STAT3, TBP, TBR1, TBX1, TBX15, TBX18, TBX19, TBX2, TBX20, TBX21, TBX3, TBX4, TBX5, TBX6, TBXT, TCF3, TCF4, TCF7, TCF7L1, TCF7L2, TCFL5, TEAD1, TEAD2, TEAD3, TEAD4, TEF, TFAP2A, TFAP2B, TFAP2C, TFAP2E, TFAP4, TFCP2, TFDP1, TFE3, TFEB, TFEC, TGIF1, TGIF2, TGIF2LX, TGIF2LY, THAP1, THAP11, THRB, TLX2, TP53, TP63, TP73, TWIST1, UNCX, USF1, USF2, VAX1, VAX2, VDR, VENTX, VEZF1, VSX1, VSX2, XBP1, YY1, YY2, ZBED1, ZBTB12, ZBTB14, ZBTB18, ZBTB26, ZBTB32, ZBTB33, ZBTB6, ZBTB7A, ZBTB7B, ZBTB7C, ZEB1, ZFP42, ZFP57, ZIC1, ZIC3, ZIC4, ZIC5, ZKSCAN1, ZKSCAN5, ZNF135, ZNF136, ZNF140, ZNF143, ZNF148, ZNF16, ZNF24, ZNF263, ZNF274, ZNF282, ZNF317, ZNF341, ZNF354C, ZNF382, ZNF384, ZNF410, ZNF449, ZNF460, ZNF528, ZNF652, ZNF682, ZNF684, ZNF740, ZNF75D, ZSCAN29, ZSCAN4

Column: 41467_2024_52809_MOESM12_ESM.xlsx-II_G4s_OverlappingDAPeaks-gene
Genes (1530): ABCA9, ABCC8, ABCC9, ABCD3, ABCG1, ABCG4, ABHD17A, ABHD3, ABI1, ABI3, ABI3BP, ABLIM1, ABLIM2, ABLIM3, ABTB2, ACACB, ACADL, ACER2, ACKR4, ACO2, ACSL1, ACSS1, ACTA2, ACTC1, ACTG1, ACTN2, ACYP2, ADAM10, ADAM12, ADAM15, ADAMTS10, ADAMTS12, ADAMTS14, ADAMTS17, ADAMTS18, ADAMTS19, ADAMTS2, ADAMTS3, ADAMTSL3, ADAP2, ADCY2, ADCY5, ADCY6, ADCY7, ADCYAP1R1, ADK, ADPRHL1, ADRA1B, ADRB1, AFAP1, AFAP1L1, AFAP1L2, AFF1, AFF3, AFG3L2, AGPAT3, AGPAT4, AHNAK2, AHSG, AIG1, AKAP1, AKAP12, AKAP14, AKAP6, AKT3, ALDH1A1, ALOX5AP, ALPK2, ALPK3, AMOTL1, AMPH, AMZ1, ANGPTL2, ANK1, ANK3, ANKMY1, ANKRD1, ANKRD23, ANO1, ANO6, ANTXR1, ANXA2, ANXA3, APBA1, APBB1IP, APBB2, APLNR, APOE, APOLD1, APP, AQP1, AQP7, ARAP1, ARAP3, ARHGAP10, ARHGAP20, ARHGAP22, ARHGAP24, ARHGAP25, ARHGAP26, ARHGAP27, ARHGAP28, ARHGAP29, ARHGAP31, ARHGAP32, ARHGAP42, ARHGAP44, ARHGDIG, ARHGEF15, ARHGEF17, ARHGEF2, ARHGEF28, ARHGEF39, ARHGEF40, ARHGEF5, ARK2C, ARPC1B, ARPC2, ARPP21, ART3, ASAP2, ASB10, ASB2, ASIC1, ASPN, ATF6, ATP1A1, ATP2A2, ATP2B4, ATP5F1A, ATP8A1, ATP8A2, ATP8B4, ATXN1, AUTS2, AXL, AZIN1, AZIN2, B2M, B3GALT1, B3GNT8, BACE2, BACH2, BAG2, BAG3, BAIAP2L1, BCAT1, BCL2, BCL2L11, BCL2L13, BCL6B, BDKRB2, BICC1, BIN2, BMP1, BMP4, BMP6, BMPR1A, BMX, BNC1, BNC2, BRI3BP, BTG1, BTNL9, C1QC, C1QTNF7, C5AR2, CABP1, CACNA1A, CACNA1C, CACNA1D, CACNA1G, CACNB2, CALCRL, CALM1, CALR, CAMK2A, CAMK2D, CAMK4, CAMTA1, CARD10, CARNS1, CASP8, CASQ2, CASS4, CASZ1, CAV1, CAV2, CBFA2T3, CCBE1, CCDC141, CCDC88C, CCM2L, CD101, CD276, CD300LB, CD300LF, CD300LG, CD34, CD38, CD3E, CD3G, CD52, CD55, CD63, CD74, CD79A, CD9, CDC42BPA, CDC42EP5, CDH11, CDH13, CDH20, CDH23, CDH5, CDK14, CDK17, CDON, CEACAM1, CECR2, CEMIP, CEP170, CEP85, CERS4, CFAP69, CGNL1, CHD7, CHD9, CHN2, CHRM2, CHRM3, CHST11, CHST15, CHST4, CHTF8, CIPC, CISH, CIT, CLCNKB, CLDN11, CLEC14A, CLEC1A, CLIC1, CLIC5, CLINT1, CLIP1, CLIP2, CLMP, CLSPN, CLSTN2, CLUH, CMIP, CMKLR1, CMYA5, CNKSR1, CNOT2, CNRIP1, COBLL1, COL14A1, COL15A1, COL1A1, COL1A2, COL23A1, COL25A1, COL26A1, COL27A1, COL4A1, COL4A2, COL4A3, COL4A4, COL4A5, COL5A1, COL5A3, COL6A2, COL6A3, COL6A6, COL8A1, COLQ, COPZ2, COQ10B, COQ9, CORIN, CORO1A, CORO2A, CORO2B, CORO6, CPE, CPEB3, CPED1, CPM, CPT1B, CREB3L1, CREB3L2, CREB5, CRHR2, CRISPLD1, CRISPLD2, CRMP1, CS, CSF1R, CSGALNACT1, CSRP3, CST6, CTNNA1, CTNNAL1, CTNNB1, CTNNBIP1, CTSH, CX3CR1, CXADR, CXCL12, CYBA, CYFIP2, CYGB, CYP2S1, CYTH3, CYTH4, CYYR1, DAAM2, DACH1, DACT1, DAG1, DAPK1, DAPK2, DBN1, DCBLD1, DCBLD2, DCHS1, DCHS2, DCLK1, DCLK2, DCLRE1C, DCN, DDC, DDR2, DENND1C, DENND2A, DENND2C, DENND3, DES, DGKH, DHRS11, DHRS3, DHRS7C, DIP2C, DISP1, DLG4, DMPK, DNAJB2, DNAJC6, DNER, DNM1, DOCK1, DOCK10, DOCK11, DOCK4, DOCK6, DOCK7, DOCK9, DOK4, DOT1L, DPEP1, DPF3, DPT, DPYSL2, DPYSL5, DRC8, DSE, DSG2, DSP, DTNA, DTX4, DUOX1, DUOXA1, DUSP1, DUSP6, DYNC1I1, DYSF, E2F8, EBF1, EBF2, EBF3, ECE1, ECM2, ECSCR, EDNRA, EDNRB, EFHD1, EFNB2, EFR3B, EGFL7, EGFR, EGR1, EGR3, EHD2, EHD4, EIF4G3, ELK3, ELL2, ELMO1, ELN, EMCN, EMILIN1, EMILIN2, EML1, EML2, EML4, EML5, EMP1, EMP3, ENAH, ENG, ENO1, ENOX1, ENTPD1, EPAS1, EPHB1, EPHB4, EPHX2, EPS8, ERC1, ERC2, ERG, ERRFI1, ESAM, ESRRA, ESRRG, ETS1, ETS2, ETV1, ETV6, EVA1A, EVA1B, EVA1C, EXTL3, EYA2, EYA4, EZR, F11R, FABP4, FADS2, FADS6, FAM110B, FAM131B, FAM13A, FAM151A, FAM163A, FAM167A, FAM78A, FAM78B, FAP, FARP1, FAT4, FAU, FBLN1, FBLN2, FBLN5, FBN1, FBN2, FBXL7, FBXO32, FBXO40, FBXW7, FCRL1, FGD3, FGD5, FGF1, FGF12, FGF14, FGFR1, FGR, FHL2, FHOD3, FIGN, FILIP1, FILIP1L, FKBP1A, FKBP9, FLI1, FLNB, FLRT2, FLT1, FLT4, FMNL2, FMNL3, FMO1, FN1, FNBP1L, FNDC1, FNDC3B, FNDC5, FOXC1, FOXP1, FRAS1, FREM2, FRMD4A, FRMD4B, FRRS1, FRY, FSCN1, FSD2, FSTL1, FSTL4, FUCA2, FXYD1, FXYD6, FYN, GAB2, GABRG3, GALNT16, GALNT18, GARNL3, GAS1, GAS7, GATA2, GATA4, GATA6, GCH1, GDPD5, GFOD2, GFPT1, GFPT2, GFRA1, GGTA1, GIMAP4, GIMAP5, GIMAP6, GIMAP8, GJA3, GJA4, GJA5, GLI2, GLI3, GLIPR2, GLP1R, GLS, GLUD1, GLUL, GMFG, GMPR, GNA14, GNAI2, GNAO1, GNAS, GNB1, GNG2, GNGT2, GNRH1, GOLM1, GPC3, GPC6, GPIHBP1, GPM6A, GPR160, GPRC5C, GRAMD1B, GRAMD4, GRB10, GREB1L, GRID2IP, GRIP1, GRIP2, GRM1, GSG1L, GSN, GSTP1, GULP1, GXYLT2, H1-0, H3-3B, H3C1, HADHA, HADHB, HAS2, HCK, HCST, HDAC7, HECW2, HEG1, HERC3, HERC4, HEXIM2, HEY2, HEYL, HHATL, HIC2, HK1, HK2, HMCN1, HMGA2, HNRNPH1, HOMER1, HOOK1, HOPX, HOXB2, HPCAL1, HPSE2, HRC, HS6ST2, HSDL2, HSPA12B, HSPA9, HSPG2, HTRA3, HUNK, HYCC1, ICA1, ICAM2, ID2, IDH2, IDH3A, IER2, IFITM3, IGF1R, IGF2, IGF2R, IGFBP4, IGFBP5, IGFBP7, IGFBPL1, IGSF10, IGSF3, IKZF1, IL10RA, IL15RA, IL17RD, IL1R2, IL2RG, IL33, IL7R, ILDR2, IMPA2, INHBA, INSR, IPO9, IQCE, IQGAP3, IQSEC1, IRAG1, IRAK2, IRF8, IRS2, IRX2, IRX4, IRX5, ISLR, ITGA1, ITGA6, ITGA8, ITGAV, ITGB1, ITGB5, ITGB6, ITGB8, ITIH5, ITPKB, ITPR1, IZUMO1, JAG2, JAM2, JPH1, JPH2, KALRN, KANK3, KBTBD12, KCNE1, KCNG2, KCNIP1, KCNJ12, KCNJ3, KCNJ8, KCNK13, KCNK2, KCNMB4, KCNN1, KCNN2, KCNN3, KCNQ1, KCNQ5, KCNT2, KCTD14, KCTD17, KDELR3, KDR, KHDRBS3, KIDINS220, KIF13A, KIF1B, KIF26A, KIF26B, KIRREL1, KIRREL3, KIT, KLF10, KLF14, KLF2, KLF3, KLF7, KLHL24, KLHL31, KLHL38, KLHL40, KREMEN1, KRT19, KRT7, KSR1, KTN1, LAMA4, LAMB1, LAMC1, LAPTM5, LARP1B, LASP1, LAYN, LBH, LCLAT1, LCP1, LCP2, LDB2, LDB3, LDLRAD4, LEPR, LGALS1, LGALS3, LGALS9, LGR6, LHFPL2, LHFPL6, LHPP, LHX6, LIMCH1, LIMS2, LIN28B, LMO7, LMOD1, LNX1, LOXL1, LPAR1, LPAR3, LPCAT2, LPIN1, LPL, LRBA, LRCH1, LRFN2, LRP1, LRP5, LRPPRC, LRRC1, LRRC10, LRRC17, LRRC2, LRRC3B, LRRC4B, LRRC71, LRRC8C, LRRFIP1, LRRFIP2, LRRK1, LRRN1, LRTM1, LSP1, LST1, LTBP1, LTBP2, LTBP4, LY6D, LY6E, LY6S, LYL1, LYN, MACROD1, MAF, MAGI1, MAGI3, MALT1, MAMDC2, MAML2, MAP3K3, MAP3K7CL, MAP4, MAP7, MAPKAPK2, MAPT, MARCKS, MAST2, MAST4, MATN2, MBP, MCC, MCF2L, MCOLN2, MCTP1, MCU, MDK, ME3, MECOM, MED12L, MEDAG, MEF2A, MEF2C, MEF2D, MEGF6, MEIOB, MEST, MET, METAP1D, MFAP2, MFAP5, MFN1, MFN2, MFNG, MFSD6L, MGAT4A, MGLL, MGMT, MGP, MGRN1, MGST1, MICAL3, MICALL1, MITF, MLIP, MMD, MMP15, MMP16, MMP2, MMRN2, MN1, MOGAT2, MOV10L1, MPP7, MPPED2, MPZL1, MRC2, MREG, MROH1, MSC, MSI2, MSN, MSRB3, MTCH1, MTSS1, MTUS1, MTUS2, MXRA7, MYBPC3, MYCT1, MYH10, MYH7B, MYL12B, MYL2, MYL4, MYLK, MYLK3, MYO10, MYO18A, MYO18B, MYO1B, MYO1E, MYO1F, MYO1G, MYO9A, MYOCD, MYOF, MYOM1, MYOM2, MYOZ2, MYPN, MYRF, MYZAP, N4BP3, NAALAD2, NACA, NALCN, NAPSA, NAV1, NAV2, NCEH1, NCF4, NCKAP5, NDRG4, NDUFS1, NECAB1, NEGR1, NEIL3, NELL2, NEURL3, NEXN, NF1, NFATC1, NFIA, NFIX, NGF, NHERF1, NHERF2, NHSL2, NIBAN1, NIBAN2, NID1, NKAIN3, NKTR, NLGN2, NLRC3, NMBR, NMNAT2, NOG, NOS1AP, NOS3, NOTCH1, NOTCH3, NOTCH4, NOVA1, NOVA2, NPAS2, NPAS3, NPC1, NPPB, NR3C2, NR4A1, NR4A3, NRAP, NRARP, NREP, NRG1, NRK, NRP2, NRROS, NRXN3, NT5DC3, NT5E, NTF3, NTN1, NTN4, NTNG2, NTRK1, NTRK3, NTS, NUAK1, NUAK2, NUDT3, NXPE2, NXPE4, OAF, OBSCN, OGDH, OLFML2A, OSBP2, OSBPL3, OSR1, P2RY6, PACSIN2, PAK6, PALD1, PALM, PALMD, PAM, PAMR1, PANK1, PAPLN, PAPPA, PAQR9, PARM1, PARVB, PAWR, PBX2, PCDH1, PCDH12, PCDH18, PCDH19, PCDHB2, PCED1B, PCGF5, PCOLCE, PCOLCE2, PCSK6, PDE10A, PDE1A, PDE2A, PDE3A, PDE4B, PDE4DIP, PDE5A, PDE8A, PDE8B, PDE9A, PDGFB, PDGFRA, PDGFRB, PDIA3, PDLIM5, PDPN, PDZD2, PDZRN3, PDZRN4, PECAM1, PELI2, PFKFB2, PFKP, PHTF2, PHYHD1, PICALM, PID1, PIEZO1, PIEZO2, PIK3CB, PIK3CD, PIK3R3, PIK3R6, PIM1, PIP5K1B, PIRT, PITPNC1, PKD1, PKIG, PKNOX2, PLA1A, PLA2G4E, PLAC1, PLAGL1, PLCB1, PLCB4, PLCD3, PLCL1, PLEKHA6, PLEKHD1, PLEKHG1, PLEKHG3, PLEKHH1, PLEKHH2, PLIN4, PLN, PLSCR4, PLVAP, PLXDC2, PLXNA2, PLXNA4, PLXNB3, PLXNC1, PLXND1, PMEPA1, PNPLA7, PODXL, POPDC1, POPDC2, POPDC3, POR, POU2F2, PPARA, PPARG, PPARGC1A, PPARGC1B, PPFIA1, PPFIA2, PPIB, PPIP5K2, PPM1E, PPM1H, PPM1L, PPP1R12B, PPP1R13B, PPP1R14A, PPP1R14C, PPP1R16B, PPP1R2, PPP2R3A, PPP3CA, PRCP, PRDM16, PRDM6, PRELP, PREX1, PREX2, PRKAA2, PRKAG2, PRKCA, PRKCB, PRKCE, PRKCG, PRKCH, PRKD1, PRKD2, PRKD3, PRKG1, PRND, PROX1, PRR5L, PRUNE2, PSTPIP2, PTCHD4, PTEN, PTGFRN, PTGIS, PTGR2, PTH1R, PTK2, PTK7, PTN, PTPN12, PTPN4, PTPRB, PTPRCAP, PTPRE, PTPRJ, PTPRM, QKI, RAB11A, RAB27A, RAC2, RAI14, RAI2, RAMP2, RAMP3, RAP1A, RAP1GAP2, RAPGEF1, RAPGEF3, RAPGEF5, RASA3, RASAL2, RASGEF1B, RASGRP1, RASGRP2, RASIP1, RASL12, RASSF10, RASSF2, RASSF8, RBFOX1, RBFOX2, RBM20, RBM24, RBM47, RBP1, RBPJ, RBPMS, RCAN1, RCAN2, RCN3, RDH13, REEP1, RELL1, REM1, RGCC, RGMA, RGS2, RGS3, RGS4, RGS6, RHOA, RHOBTB1, RHOH, RHOJ, RHOT1, RHOU, RILPL1, RIN2, RIN3, RNF128, RNF141, RNF144A, RNF152, RNF207, RNF220, ROBO1, ROBO2, ROR1, ROR2, RPH3AL, RPL11, RPL13A, RPL23, RPL28, RPL8, RPS10, RPS14, RPS16, RPS19, RPS21, RPS27, RPS3, RPS6KA2, RPSA, RRAD, RRBP1, RREB1, RSPO1, RSPO3, RTN4RL1, RUNX1, RUNX3, RXFP1, RXRG, RYR2, RYR3, S100A6, SACS, SALL1, SAMD4A, SASH1, SBK1, SCARA5, SCARB2, SCD5, SCMH1, SCN5A, SCRN1, SDC2, SDK2, SEC14L1, SEC16B, SEC22B, SELL, SELPLG, SEMA3F, SEMA5A, SEMA6A, SEMA6D, SEMA7A, SEPTIN11, SEPTIN4, SEPTIN7, SEPTIN9, SERINC3, SERPING1, SERPINH1, SETD5, SEZ6L, SFRP1, SGCA, SGCD, SGCE, SGCG, SGIP1, SGK1, SH2D3C, SH3BGR, SH3D19, SH3GL3, SH3PXD2B, SH3RF1, SH3RF3, SHANK3, SHB, SHC3, SHE, SHISA6, SHROOM3, SHROOM4, SIK1, SIPA1L3, SKAP2, SLAIN2, SLC12A2, SLC12A7, SLC16A10, SLC1A3, SLC24A2, SLC24A3, SLC25A20, SLC25A24, SLC25A4, SLC25A42, SLC27A1, SLC2A4, SLC37A1, SLC38A1, SLC38A2, SLC41A2, SLC43A3, SLC44A1, SLC47A1, SLC4A3, SLC4A4, SLC6A6, SLC7A8, SLC8A1, SLC9A2, SLC9A7, SLC9A9, SLCO2A1, SLCO2B1, SLFN12, SLFN5, SLIT3, SLK, SMAD1, SMAD3, SMAD6, SMAD7, SMAGP, SMARCC2, SMC4, SMIM5, SMOC1, SMTN, SMURF2, SMYD2, SNAP91, SNCAIP, SNED1, SNRK, SNTA1, SNTB1, SNTB2, SNX20, SOCS2, SORBS1, SORBS2, SORBS3, SOX13, SOX17, SOX5, SOX6, SOX7, SPAG9, SPARC, SPARCL1, SPATA6, SPATS2L, SPECC1, SPEG, SPHKAP, SPI1, SPIRE2, SPN, SPNS2, SPON2, SPRY1, SPSB4, SPTB, SRGAP1, SRGAP3, SRL, SRPK3, SRPX, SRPX2, SRRM4, SSC5D, SSH2, ST3GAL4, ST6GAL1, ST6GALNAC3, ST6GALNAC5, ST8SIA1, STAB1, STARD13, STC1, STEAP4, STIM2, STK10, STK26, STK32C, STK39, STMN2, STON1, STON2, STOX2, STRIP2, STT3A, STX1B, STX2, STXBP6, SULF1, SVEP1, SYDE2, SYNPO2, SYT17, SYT2, SYT7, SYTL2, TACC2, TAGLN, TAGLN2, TAL1, TANC1, TANC2, TANGO2, TAOK2, TAOK3, TBC1D1, TBC1D4, TBX18, TBX2, TBX20, TBX3, TBX5, TCEA3, TCF21, TCF4, TCF7L1, TEAD4, TEK, TENM3, TENM4, TES, TFCP2L1, TFRC, TGFB1, TGFB2, TGFBR1, TGFBR2, THBS1, THBS2, THBS3, THRB, THSD1, THSD4, TIE1, TIMP2, TLCD4, TM6SF1, TMCC3, TMEM100, TMEM108, TMEM140, TMEM151A, TMEM182, TMEM204, TMEM212, TMEM245, TMEM38A, TMEM51, TMEM63B, TMEM63C, TMEM95, TMOD1, TMOD3, TMPO, TMTC1, TNFRSF1B, TNFRSF25, TNIK, TNNC1, TNNI1, TNNI3, TNS1, TNXB, TOX, TOX2, TPD52, TPM1, TPM2, TPM4, TPST1, TRABD2B, TRERF1, TRIM55, TRIM63, TRIM67, TRIO, TRPC3, TRPM3, TRPM7, TRPS1, TSC22D4, TSHZ2, TSPAN11, TSPAN14, TSPAN18, TSPAN2, TSPAN7, TSPAN9, TTC28, TTC9, TTYH2, TUBB, TWF2, TXLNB, TXNIP, TYROBP, UACA, UBASH3B, UBE2G1, UCP3, UGCG, UGDH, UNC45B, UNC5B, UNC93B1, UPK3B, UQCC1, UQCRC2, USH1C, USHBP1, USP13, USP2, USP20, USP28, USP43, UST, VAV1, VAV3, VCAN, VCL, VEGFA, VGLL4, VIM, VLDLR, VSIG2, VSTM4, VWA8, VWF, WASF2, WDFY4, WIPF1, WIPF3, WNK2, WNT2, WSB1, WT1, WWTR1, XKR4, XYLT1, YES1, YWHAB, ZBTB16, ZBTB46, ZBTB7C, ZCCHC14, ZDBF2, ZDHHC14, ZEB2, ZFAND4, ZFHX3, ZFPM1, ZMYND15, ZNF423, ZNF568, ZNRF3

Column: 41467_2024_52809_MOESM12_ESM.xlsx-III_DAP_LinkGenes_OverlapG4s-gene
Genes (317): ABCD3, ABHD3, ABLIM1, ACSL1, ACSS1, ACTC1, ACTG1, ACTN2, ADAMTS17, ADAMTSL5, ADCY5, ADIPOR2, ADRA1B, ADRB1, AFAP1L2, AIG1, AKAP1, ALPK2, AMMECR1L, ANGPTL2, ANK3, ANKRD10, ANPEP, ANTXR1, ANXA3, APBA1, APPL2, AQP4, ARHGAP10, ARHGAP20, ARHGAP26, ARHGAP39, ARHGAP44, ARHGEF28, ARL6IP1, ARPC2, ARPC3, ASB2, ASPH, ATF3, ATF6, ATP1A1, ATP2A2, ATP8A1, ATP8B1, ATRNL1, AZIN1, BCL2L11, BEST3, BMPR1A, CACNA1C, CACNB2, CALR, CAMKK2, CAP2, CASQ2, CAV1, CAV2, CBFA2T3, CD101, CDC42BPA, CDH20, CECR2, CFAP61, CFL1, CHPT1, CHRM2, CISH, COL15A1, COL4A1, COL4A2, COL6A1, COQ10B, CORIN, CPSF6, CSRNP3, CSRP3, CTDSPL, CTHRC1, CTNNA3, CTTNBP2NL, CUX2, CYB5R2, DCT, DOCK9, DOT1L, DPF3, DRAM1, DTNA, DYRK2, EBF1, ECE1, EDNRA, EHBP1L1, EHD1, EIF4G3, EMILIN2, ENTPD1, ENTPD6, ENTREP1, ERC1, ESRRB, ETS2, FAU, FER, FHIP2A, FHL2, FHOD3, FMN1, FOS, FOSL2, FREM2, FRMD5, GALNT16, GATA6, GFOD1, GFPT1, GLUD1, GMDS, GMPR, GNG2, GNPTAB, GREB1L, GYG1, HDAC4, HDAC9, HEG1, HERC4, HIF1A, IDH2, IFITM2, IFT81, IGSF3, INVS, IPO9, IRF2BP2, IRS2, ITGA9, ITPRIPL2, JPH2, KALRN, KCNQ5, KIF13A, KIF1B, LAMA3, LDB3, LIFR, LMOD1, LOXL1, LPAR3, LPGAT1, LPIN1, LPIN2, LRRC10, LRRC14B, LRTM1, MAGI3, MALT1, MAN2A1, MANBA, MAPKAPK2, MAPRE2, MB, MEF2A, MEST, MFN2, MKI67, MMD, MMP15, MMRN2, MPPED2, MSI2, MTCH1, MTR, MTUS2, MYL2, MYLK4, MYOCD, MYOM1, MYOZ2, MYPN, N4BP3, NAV1, NAV2, NCALD, NCK2, NDRG4, NDUFA10, NNMT, NOTCH3, NPPB, NR4A1, NR4A3, NRAP, NRF1, NTN1, NUDT4, NXPE4, OLFML2B, P4HB, PABIR1, PALLD, PALMD, PCED1B, PCGF5, PDE4DIP, PDE9A, PDIA3, PDLIM5, PDZD2, PFKFB2, PI16, PIM1, PIP5K1B, PJA2, PKIG, PLCL1, PLEKHH1, PLEKHM2, PLIN4, PLXNC1, PPARGC1A, PPARGC1B, PPM1L, PPP1R3C, PPTC7, PRC1, PRDM16, PRKCH, PROX1, PTN, PYGB, QKI, RAB20, RAB31, RAB3IP, RAB8B, RAI2, RAP1GDS1, RBFOX2, RBM24, RBM38, RFXANK, RGS2, RHOBTB1, RHOC, RIN2, RPL13A, RPL4, RPL8, RPS15A, RPS21, RRAD, RREB1, RXRG, RYR2, SCN5A, SDHC, SEC22B, SEMA4B, SEPTIN9, SERF2, SERINC3, SETD5, SGCG, SH3BGR, SH3D19, SIK1, SIPA1, SLAIN2, SLC10A7, SLC16A1, SLC24A2, SLC25A4, SLC25A42, SLC38A1, SLC38A2, SMAD3, SMC4, SMG1, SMYD2, SNTB1, SOCS2, SORBS1, SRGAP1, SRGAP2, STK39, STRIP2, SYDE2, SYNPO2, TBX2, TCEA3, TEC, TES, TET1, TFRC, TGFB2, TGFBR1, TLN2, TMEM100, TMEM51, TNNI1, TNNT2, TNS1, TPM1, TRIM35, TRIM55, TSPAN5, TTC12, UBASH3B, UCP3, UNC5B, USP28, VASH1, WNK2, ZBTB16, ZFP36L1
